Source: Rummagene, which extracts columns of genes from supplementary tables. Genes are given as human symbols even where the study used another organism, and not in the table's order.

Genes (28): FECH, HSD17B4, ZBTB20, IL25, MED1, TOB1, ACOX1, HNF4A, LEP, TCF7L2, NR1I3, FOXM1, RORC, NR1H4, AHR, ABCC4, LMF1, POR, PLG, STAT1, PPARA, CNR1, STAT6, ATP7B, SLC25A13, RORA, EHHADH, GPD1
Column: genes-09-00092.nxml--Module
Caption: analysis was performed for the genes from selected modules using IPA. As shown in **Table 1**  Upstream regulators of selected modules predicted by IPAturquoiseMED1FOXM1ATP7BCNR1PPARATOB1brownLMF1mir-451orangePLGyellowGPD1SLC25A13FECHRORCRORALEPEHHADHHSD17B4ACOX1PORTCF7L2AHRNR1H4HNF4AZBTB20NR1I3STAT1STAT6ABCC4IL25TERC

Genes (79): MCM6, NCAPG, FANCI, KIF14, SSRP1, SPC25, CCNB2, SAE1, ANLN, KIF15, NSD2, NCAPG2, MAD2L1, DTL, POLA1, ECT2, IMPDH2, FANCG, FBL, CEP55, DLGAP5, RAD51AP1, UBE2C, CCNA2, RFC4, BIRC5, E2F8, KIF11, RPS10, KIF2C, CDKN3, CCNB1, MCM2, TRIP13, NUP205, KIF20A, CDC6, CENPA, RACGAP1, BUB1B, BUB1, TOP2A, KHDRBS1, PBK, SHCBP1, PTTG1, MKI67, NAP1L1, RRM2, ADSL, GINS1, KIF18A, TTK, MCM7, KIF4A, DBF4, SPDL1, PRC1, RNASEH2A, H2AZ1, NCAPD2, NEK2, OIP5, CENPF, CDC20, CDK4, ZWINT, NUSAP1, ASPM, CKAP5, SNRPD2, MCM3, CBX1, CENPE, STMN1, MELK, NDC80, FEN1, TPX2
Column: genes-09-00092-s001.xlsx-hub_genes_in_five_modules-Unnamed_1
Caption: Click here for additional data file

Genes (85): API5, ORC5, UBE2N, DAZAP2, DIMT1, YWHAZ, GLRX3, HSPA4, ADAM9, MRPL42, HSPD1, PSMA1, GNB1, ANAPC5, ACP1, CNOT8, HNRNPC, PSME3, BUB3, UEVLD, TWF1, UBE3C, MAPK1, HNRNPM, SKP1, COPZ1, ZNF207, CAPRIN1, COPS8, ENO1, DNAJB6, HNRNPF, PSMC3, NCBP2, FKBP1A, SLC30A5, TMED2, GDI2, CCT2, ANP32A, WDR1, ARPC4, MAPK14, APH1A, MPZL1, NAA30, GNS, RRM1, DHX15, MRPS10, RPA1, SLC39A6, RHOA, RAB1A, GLE1, RBBP4, TSN, HSP90AB1, CALU, YIPF5, MSH6, COPA, SRSF3, HSPA8, NONO, SAE1, CTNNA1, YWHAE, FBXW11, TOMM22, MLX, SRPK1, CDV3, ARF1, STIP1, YME1L1, ACTR2, PSMD10, DHX9, SRSF1, VPS35, CSNK2A1, SEC23B, CANX, PGK1
Column: genes-09-00092-s001.xlsx-hub_genes_in_five_modules-Unnamed_4
Caption: Click here for additional data file

Genes (70): AGXT, AZGP1, ALDH2, TAT, CYP2B6, LCAT, ACAA2, CAT, CIDEB, CYP2A6, ABAT, CYP4F2, GLYAT, PON3, CYP2C8, SLC10A1, PCK2, SLC22A1, ETFDH, GYS2, SARDH, DAO, XDH, PGM1, SLC38A4, ZG16, HPX, SLC27A5, KLKB1, HAO2, CYP39A1, NDRG2, FAHD2A, GPD1, GLS2, F9, FETUB, SERPINA4, GCDH, MAN1C1, ALDOB, PXMP2, SLC22A7, GSTZ1, HAAO, ACAA1, PLG, CBS, MASP1, AFM, GRAMD1C, F11, MMUT, ITIH1, ALDH6A1, RDH16, C8A, CYP4A11, RCAN1, CPEB3, NR1I2, PEMT, PIPOX, RAB17, GBA3, IVD, ECHS1, OGDHL, GHR, SCP2
Column: genes-09-00092-s001.xlsx-hub_genes_in_five_modules-Unnamed_7
Caption: Click here for additional data file

Genes (74): CH25H, EPCAM, SPINT2, GSTP1, ID3, TUSC3, LXN, MFAP4, FUT4, TMPRSS3, NFASC, F3, CXCL6, FOXF1, KRT19, GAS1, TPSAB1, RGS4, LAMA2, TSPYL5, CLDN10, ATP8B4, PMEPA1, PAMR1, ADAMTS2, CYBRD1, IGFBP6, FZD1, KCNJ16, MICALL2, PROM1, TCF21, KRT7, GABRP, KCNJ15, BMP5, RBMS3, SH3YL1, SELP, PLPP2, EFEMP2, HGF, TACSTD2, S100A14, VTCN1, CPA3, PTPN13, ANK3, MYO10, EDNRB, PDE1A, PDE4B, CDH6, PTPRN2, ID4, FXYD2, AQP1, CFTR, EPHA3, ANXA4, ENDOD1, LDOC1, SFRP5, ANXA3, FBLN5, SPON1, PRELP, ADAMTSL2, DPT, ISYNA1, IGFBP7, CHST4, SPINT1, CCL21
Column: genes-09-00092-s001.xlsx-hub_genes_in_five_modules-Unnamed_10
Caption: Click here for additional data file

Genes (75): LIPA, MRPL39, SLC35D1, MARCO, HBB, NAT2, HIBCH, ACKR5, PEX3, UQCRC2, DUSP1, CDC5L, SDHB, CDC50A, LIFR, FBXO3, CD164, CALD1, STAB2, CLEC4G, SCARB2, SDHD, CCPG1, GNA14, CDH1, PGM1, CLEC1B, LYVE1, CLIC4, ADK, MVK, STEAP3, TFPI2, GHITM, SEC23A, SERINC1, ABHD6, CITED2, TMBIM6, SLC35A3, UGP2, HBD, ERLIN1, CRHBP, PLPP3, FCGR3B, CLN5, FCN3, CETP, LMAN1, SLC7A2, ZFYVE21, HBA1, SNX4, TINAGL1, ACADM, PAFAH1B1, CYP2J2, PDLIM5, PPFIBP1, PBLD, RCAN1, DBT, NDRG2, LMBRD1, EPHX2, SIGLEC7, HBA2, CLEC4M, C1D, PXMP2, ADGRG7, PLPBP, FCN2, SUCLA2
Column: genes-09-00092-s001.xlsx-hub_genes_in_five_modules-Unnamed_13
Caption: Click here for additional data file

Paper: PMC5852588
